Gene lists read by software from the paper's tables and supplementary files (Rummagene). Names were converted to human gene symbols, whatever the organism studied; row order is not kept.

Genes (7): GREM1, HRG, EFEMP1, C4BPB, C4BPA, LUM, TIMP2
Column: 41598_2018_Article_35321.nxml--Cohort
Caption: Supplementary Material (Supp. Figs S1 and S2). Results of statistics are given in Tables 2–**4**  Proteins significantly associated with age for the three cohortsProteinC4BPAC4BPBCRAC1FBLN3HRGIC1LUMPGRP2TIMP2

Paper: PMC6242904
